Paper: PMC7945298
Gene lists read by software from the paper's tables and supplementary files (Rummagene). Names were converted to human gene symbols, whatever the organism studied; row order is not kept.

Column: 12868_2021_622_MOESM3_ESM.docx-0-mRNA
Caption: positive correlations. There were 52 mRNAs interacting indirectly with PVT1. The correlation coefficients between **3**  Additional file 3: Table S3. Correlation analysis of the relationships between lncRNA PVT1 and mRNAs
Genes (57): GNS, CYRIB, CCND1, F3, E2F1, PAPPA, COL5A2, CHAF1A, TNFRSF21, RB1, PGM2L1, ANKRD52, PLXNA1, KPNA2, CEP55, ANKH, RAP2C, GPRC5A, PTGFRN, MIDN, COL1A1, RRM2, TET3, KIAA0513, TRIM29, TLCD3A, CTSA, NUFIP2, LIMK1, MPDU1, SOX4, FJX1, FRMD6, VEGFA, MAP3K8, TBC1D2, CAPN15, ABCA1, CDKN1A, MMP2, SLC22A23, PTP4A1, DUSP2, DNMT1, SKIL, STK17B, TFAP2C, CERCAM, NETO2, CEP170, MAFB, JARID2, PPP1R15B, HMGB3, NRIP3, HIF1A, SERPINE1
